Gene lists read by software from the paper's tables and supplementary files (Rummagene). Names were converted to human gene symbols, whatever the organism studied; row order is not kept.

Genes (6): DHFR, EGFR, MRC1, NR2E3, ROS1, TYMS
Column: MCO2-5-e702.nxml-TABLE_1-Target_s

Paper: PMC11338281
